Paper: PMC10562860
Gene lists read by software from the paper's tables and supplementary files (Rummagene). Names were converted to human gene symbols, whatever the organism studied; row order is not kept.

Column: mmc7.xlsx-Module_Score_Genes-Cytokine_Chemokine_Signaling
Caption: Table S2
Genes (888): ABCD1, ABL1, ACKR1, ACKR2, ACKR3, ACKR4, ACTG1, ACTN4, ACTR2, ACTR3, ADAM10, ADAM17, ADAM8, ADAM9, ADAMTS12, ADAMTS7, ADAR, ADCY7, ADCYAP1, ADIPOQ, ADORA2B, ADRA2A, AFAP1L2, AFF3, AGER, AGPAT1, AGPAT2, AIF1, AIM2, AIRE, AKAP8, AKT1, ALAD, ALDH1A2, ALOX15, ALOX5, ANGPT1, ANK3, ANKRD1, ANKRD24, ANKRD42, ANKRD53, ANLN, ANXA1, APC, APOA1, APOA2, APOD, APP, APPL1, APPL2, AQP4, ARFGEF2, ARG1, ARG2, ARHGEF2, ARRB1, ARRB2, ATIC, AVPR2, AXL, AZU1, B2M, BABAM2, BAD, BAG4, BANK1, BAP1, BATF, BBS4, BCL10, BCL2, BCL2L1, BCL3, BIRC2, BRCA1, BST2, BTK, BTN3A1, C1QBP, C1QTNF4, C5, C5AR2, CACTIN, CADM1, CALCOCO2, CARD11, CARD14, CARD9, CASP4, CASP8, CCDC3, CCDC88B, CCL1, CCL11, CCL13, CCL14, CCL16, CCL17, CCL18, CCL19, CCL2, CCL20, CCL21, CCL22, CCL23, CCL24, CCL25, CCL26, CCL27, CCL28, CCL3, CCL4L1, CCL5, CCL7, CCL8, CCR1, CCR10, CCR2, CCR3, CCR4, CCR5, CCR6, CCR7, CCR8, CCR9, CCRL2, CD14, CD160, CD2, CD226, CD244, CD274, CD28, CD33, CD34, CD36, CD3E, CD4, CD40, CD40LG, CD44, CD46, CD47, CD58, CD6, CD70, CD74, CD81, CD83, CD96, CDC34, CDC42, CDC42EP4, CDIP1, CDK4, CDK9, CEBPB, CEBPG, CENPA, CEP55, CGAS, CH25H, CHI3L1, CHIA, CHID1, CHMP4B, CHMP4C, CHUK, CIB1, CIDEA, CIITA, CIT, CKAP2, CLEC4A, CLEC5A, CLEC6A, CLEC7A, CLEC9A, CLNK, CLU, CMKLR1, CNIH4, CNTFR, CNTROB, COL3A1, CORO1A, CRHBP, CRNN, CRTAM, CSF1R, CSF2, CSF2RB, CSF3, CSF3R, CTR9, CUL7, CX3CL1, CX3CR1, CXCL1, CXCL10, CXCL11, CXCL12, CXCL13, CXCL14, CXCL16, CXCL5, CXCL6, CXCL8, CXCL9, CXCR1, CXCR2, CXCR3, CXCR4, CXCR5, CXCR6, CYBA, CYLD, CYP27B1, CYRIB, DAB2IP, DAPK1, DCST1, DCSTAMP, DDIT3, DDX1, DDX3X, DEFB1, DEFB114, DENND1B, DHX33, DHX36, DHX58, DHX9, DICER1, DLG1, DOCK2, DOCK8, DPYSL3, DUOX1, DUSP1, E2F8, ECM1, ECT2, EDA, EDA2R, EDN1, EDN2, EFHC1, EFHC2, EGR1, EIF2AK2, ELANE, EPHB2, EPOR, EPRS1, EPX, ERAP1, ERBIN, EREG, F2, F2R, F2RL1, F3, FABP4, FADD, FASLG, FASN, FCN1, FER, FFAR2, FGR, FLOT1, FOXC1, FOXF1, FOXH1, FOXJ1, FOXO3, FOXP3, FRMD8, FZD4, FZD5, G3BP1, GAPDH, GAS6, GATA3, GBA1, GBP3, GBP7, GCH1, GDF2, GFI1, GHR, GHSR, GIPC1, GLMN, GPD1, GPER1, GPR18, GPR35, GPR75, GPS2, GPSM3, GREM2, GSDMD, GSDME, GSN, GSTP1, H2BC11, HAS2, HAVCR2, HAX1, HCLS1, HDGF, HFE, HGF, HHLA2, HIF1A, HIPK1, HK1, HLA-E, HMGB2, HMHB1, HPX, HRAS, HSP90AB1, HSPA5, HSPB1, HTR2B, HTRA2, HYAL1, HYAL2, HYAL3, IDO1, IFI16, IFI27, IFIT1, IFIT2, IFIT3, IFNA10, IFNA13, IFNA14, IFNA16, IFNA6, IFNA8, IFNAR1, IFNAR2, IFNB1, IFNG, IFNGR1, IFNGR2, IFNK, IFNL1, IFNW1, IGBP1, IGF1, IKBKB, IKBKE, IL10, IL11, IL12A, IL12B, IL12RB1, IL12RB2, IL13, IL13RA1, IL13RA2, IL15, IL15RA, IL17A, IL17B, IL17F, IL17RA, IL17RB, IL17RC, IL17RD, IL17RE, IL17REL, IL18, IL18R1, IL18RAP, IL1A, IL1B, IL1R1, IL1R2, IL1RAP, IL1RAPL2, IL1RN, IL2, IL20, IL20RA, IL20RB, IL21, IL21R, IL22RA2, IL23A, IL23R, IL26, IL27, IL27RA, IL2RA, IL2RB, IL3, IL33, IL33R, IL34, IL36A, IL36B, IL36G, IL36R, IL36RN, IL37, IL38, IL4, IL4R, IL5, IL5RA, IL6, IL6R, IL6ST, IL7, IL7R, IL9, IL9R, ILK, ILRUN, IMPDH2, INAVA, INCENP, INPP5D, INPP5K, INS, IRAK1, IRAK2, IRAK3, IRAK4, IRF1, IRF2, IRF3, IRF4, IRF5, IRF6, IRF7, IRF8, IRF9, ISG15, ISL1, ITCH, ITIH4, ITK, JAK1, JAK2, JAK3, KCNH7, KEAP1, KIF20A, KIF20B, KIF4A, KIF4B, KIF5B, KIFBP, KIT, KLF4, KLHDC8B, KLRK1, KPNA6, KYNU, LACC1, LAMP3, LBP, LDLRAP1, LEF1, LEP, LEPR, LIFR, LILRA5, LOX, LPL, LRCH1, LSM14A, LSP1, LTA, LTB, LTF, LURAP1, LY96, LZTS2, MACIR, MALT1, MAP3K7, MAP4K3, MAP9, MAPK1, MAPK11, MAPK13, MAPK14, MAPK3, MAPK7, MAPKAPK2, MAPKAPK3, MAST2, MAVS, MBP, MC1R, MCL1, MCM2, MCOLN2, MDK, MED1, MEFV, METTL3, MITD1, MME, MMP12, MMP8, MPL, MRC1, MSMP, MSN, MUL1, MX1, MX2, MYD88, MYH10, MYO1C, MYOD1, MYOG, NAIP, NARS1, NCKAP1L, NFAM1, NFAT5, NFATC4, NFE2L2, NFIL3, NFKB1, NFKBIA, NFKBIL1, NKIRAS1, NKIRAS2, NKX3-1, NLRC3, NLRC4, NLRC5, NLRP1, NLRP12, NLRP7, NLRX1, NMI, NOD1, NOD2, NOL3, NOS2, NOTCH1, NPNT, NR1D1, NR1H4, NUMBL, NUP62, NUSAP1, OAS1, OAS2, OAS3, OASL, ORM1, OSM, OSMR, OTOP1, OTUD4, OTULIN, OXSR1, P2RX7, P4HB, PADI2, PAFAH1B1, PANX1, PANX2, PANX3, PARK7, PARP14, PARP9, PDCD4, PDCD6IP, PDE12, PDE4B, PDE4D, PDGFB, PELI1, PELI3, PF4, PF4V1, PHB1, PIAS4, PIBF1, PID1, PIK3R1, PLA2G10, PLA2G3, PLA2R1, PLCB1, PLCG2, PLD3, PLD4, PLK1, PLVAP, PML, PNPT1, POLR3A, POLR3B, POLR3C, POLR3D, POLR3F, POLR3G, POU2AF1, POU2F2, POU4F1, POU4F2, PPARA, PPBP, PPP2CB, PPP3CB, PQBP1, PRF1, PRG3, PRKCA, PRKCQ, PRKCZ, PRKD2, PRKN, PRLR, PSEN1, PSMA1, PSMA4, PSMA5, PSMA6, PSMA7, PSMA8, PSMB1, PSMB2, PSMB3, PSMB4, PSMB5, PSMB7, PSMB8, PSMB9, PTGER4, PTGIS, PTK2B, PTPN11, PTPN2, PTPN22, PTPN6, PTPRC, PTPRT, PYCARD, PYDC1, PYHIN1, RAB1A, RAB20, RAB35, RAB5C, RAB7B, RABGEF1, RACGAP1, RAD23B, RARA, RASGRP1, RC3H1, REL, RELA, RFFL, RGCC, RHOA, RIOK3, RIPK1, RIPK2, RIPOR2, RNF113A, RNF135, RNF41, RO60, ROBO1, RORA, RPS3, RPS6KA4, RPS6KA5, RPS6KB1, RRAGA, RSAD2, RTKN, RUFY4, RUNX1, S100A14, SAMHD1, SASH3, SBNO2, SCIMP, SCRIB, SDCBP, SELE, SELPLG, SEMA7A, SERPINE1, SETD2, SETD4, SFRP1, SH2B2, SH2B3, SHANK3, SHARPIN, SHCBP1L, SHFL, SHMT2, SIRT1, SIVA1, SLAMF1, SLAMF6, SLC11A1, SLC12A2, SLC1A1, SLC26A6, SLC2A4, SLC7A5, SLIT2, SLIT3, SMAD4, SMAD7, SMPD1, SMPD3, SNCA, SNX18, SNX33, SNX9, SOCS1, SOCS5, SOD1, SON, SOX9, SP100, SPAST, SPATA2, SPHK1, SPHK2, SPI1, SPN, SPTBN1, SRC, SRF, ST3GAL6, STAMBP, STAT1, STAT2, STAT3, STAT4, STAT5B, STAT6, STING1, STIP1, STK39, STMP1, STOML2, STX4, STX8, STXBP1, STXBP3, STXBP4, SYK, SYT11, TANK, TBK1, TBX21, TCF7, TCIRG1, TCL1A, TGFB1, THBS1, TICAM1, TIGIT, TIMP4, TIRAP, TLR1, TLR2, TLR3, TLR4, TLR5, TLR7, TLR8, TLR9, TMED10, TMEM102, TMEM106A, TMF1, TMIGD2, TNF, TNFAIP3, TNFRSF11A, TNFRSF13C, TNFRSF14, TNFRSF17, TNFRSF1A, TNFRSF1B, TNFRSF21, TNFRSF8, TNFSF10, TNFSF11, TNFSF12, TNFSF13B, TNFSF14, TNFSF15, TNFSF18, TNFSF4, TNFSF8, TNFSF9, TOMM70, TP53, TPR, TRADD, TRAF1, TRAF2, TRAF3, TRAF3IP2, TRAF4, TRAF5, TRAF6, TRAIP, TREM2, TRIM15, TRIM16, TRIM21, TRIM27, TRIM32, TRIM36, TRIM37, TRIM41, TRIM44, TRIM56, TRIM6, TRPM4, TRPV4, TTLL12, TUSC2, TXNDC17, TYK2, UBD, UBE2G2, UBE2J1, UBE2K, UMOD, UNC119, UPF1, USP10, USP27X, USP50, USP8, VAMP3, VIM, VPS26B, VRK2, VSIR, VTCN1, WAS, WBP1L, WNK1, WNT3A, WNT5A, XAF1, XCR1, XIAP, YAP1, YBX1, YBX3, YTHDC2, YTHDF2, YTHDF3, ZBP1, ZBTB20, ZBTB7B, ZC3H12A, ZC3H15, ZCCHC3, ZFAND6, ZFP36, ZFP36L1, ZFP36L2, ZFPM1, ZFYVE19, ZFYVE26, ZYX

Column: mmc7.xlsx-Module_Score_Genes-TLR_Signaling
Caption: Table S2
Genes (102): AKT1, AKT2, AKT3, CASP8, CCL3, CCL3L3, CCL4, CCL4L2, CCL5, CD14, CD40, CD80, CD86, CHUK, CTSK, CXCL10, CXCL11, CXCL8, CXCL9, FADD, FOS, IFNA1, IFNA10, IFNA13, IFNA14, IFNA16, IFNA17, IFNA2, IFNA21, IFNA4, IFNA5, IFNA6, IFNA7, IFNA8, IFNAR1, IFNAR2, IFNB1, IKBKB, IKBKE, IKBKG, IL12A, IL12B, IL1B, IL6, IRAK1, IRAK4, IRF3, IRF5, IRF7, JUN, LBP, LY96, MAP2K1, MAP2K2, MAP2K3, MAP2K4, MAP2K6, MAP2K7, MAP3K7, MAP3K8, MAPK1, MAPK10, MAPK11, MAPK12, MAPK13, MAPK14, MAPK3, MAPK8, MAPK9, MYD88, NFKB1, NFKBIA, PIK3CA, PIK3CB, PIK3CD, PIK3R1, PIK3R2, PIK3R3, RAC1, RELA, RIPK1, SPP1, STAT1, TAB1, TAB2, TBK1, TICAM1, TICAM2, TIRAP, TLR1, TLR2, TLR3, TLR4, TLR5, TLR6, TLR7, TLR8, TLR9, TNF, TOLLIP, TRAF3, TRAF6

Column: mmc7.xlsx-Module_Score_Genes-Viral_Bacterial_Response
Caption: Table S2
Genes (347): ABCA1, ABL1, ACE2, ACOD1, ADAM17, ADAM9, ADH5, AGTR1, AHSG, AKAP1, AKAP8, ANKRD1, APCS, APOE, ARL8B, AVP, AVPR1B, AXL, AZU1, BCL10, BPIFA1, CACTIN, CAMP, CAV2, CCL8, CCNK, CCNT1, CCR5, CCR7, CD14, CD180, CD209, CD36, CD4, CD6, CD74, CD80, CD81, CD86, CD96, CDC73, CDK4, CDK9, CEBPB, CFHR5, CFL1, CH25H, CHD1, CHMP2A, CHMP2B, CHMP4B, CHMP4C, CHMP5, CHMP6, CHMP7, CLDN1, CLDN6, CLEC4G, CLEC5A, CLEC7A, CLPB, CMPK2, CPS1, CSF1R, CTDP1, CTR9, CTSB, CTSG, CTSL, CXCL1, CXCL10, CXCL6, CXCL8, CYP27B1, DAB2IP, DAG1, DDB1, DDX39B, DEFA1B, DEFA4, DEFB1, DHCR24, DPP4, DUSP10, DYNLT1, ELANE, EP300, EPS15, ERBIN, EXOC2, EXOC7, F2, F2R, F2RL1, FAU, FBXL2, FCER2, FCN1, FCN3, FER, FGB, FMR1, FN1, FUCA2, GAPDH, GAS6, GCH1, GFI1, GIT1, GPR15, GPX1, GRK2, GSN, H2BC11, HAVCR2, HDAC1, HLA-E, HMGA2, HMGB2, HP, HPN, HRG, HS3ST5, HSP90AB1, HYAL2, ICAM1, IDO1, IFI27, IFIT1, IFNG, IGF2R, IL10, IL12A, IL12B, IL12RB2, IL1B, IL23R, IL37, IL6, INPP5K, INS, INSR, IRAK1, IRAK3, IRF3, IRF8, IST1, ITGAV, ITIH4, JAK2, JCHAIN, JUN, KCNJ8, KLK3, KLK5, KLK8, KLRK1, LBP, LDOC1, LEF1, LIAS, LRRC15, LTF, LY96, MALT1, MAML1, MAPK1, MAPK14, MAPK3, MAPK8, MAPKAPK2, MAPKAPK3, MARCHF2, MID2, MRC1, MX1, MYD88, NECTIN1, NECTIN2, NECTIN4, NFKB1, NFKBIA, NFKBIB, NFKBIL1, NLRP1, NLRP6, NLRP7, NOCT, NOD2, NOS1, NOS2, NPC1, NR1D1, NR1H3, NR1H4, NRP1, NUCKS1, NUGGC, OAS1, OTUD5, P4HB, PAF1, PC, PDCD1LG2, PDCD4, PDE4B, PELI1, PF4, PGC, PGLYRP2, PGLYRP3, PHB1, PHB2, PIKFYVE, PLA2G1B, PLA2G6, PLAA, PLCG2, PLG, PLSCR3, PLSCR4, PML, POU2F3, PPIB, PRDX3, PRF1, PRKN, PSMB8, PSMC3, PTAFR, PTGER1, PTGER4, PTGFR, PTGIR, PTX3, PYCARD, RAB7A, RAB9A, RARA, REG3G, RELA, REST, RHOA, RIPK2, RNASE6, RNASE7, RNF135, RPS6KA3, RRP1B, S100A14, S100A8, SAP30, SAP30BP, SBNO2, SCARB1, SCNN1B, SEMG2, SENP7, SERPINE1, SFTPD, SIGLEC1, SIVA1, SLC11A1, SLC3A2, SLPI, SMAD6, SMARCA4, SMARCB1, SMPD1, SNCA, SNW1, SNX3, SP1, SPINK5, SRR, STAP1, SYK, TAB2, TAF11, TARDBP, TBC1D20, TBXA2R, TF, TFAP4, THOC1, THOC2, THOC3, THOC5, THOC6, THOC7, TICAM1, TIRAP, TLR4, TMEM41B, TMPRSS2, TMPRSS4, TNF, TNFAIP3, TNFRSF11A, TNFRSF1B, TNFSF4, TNIP1, TNIP3, TPCN1, TPCN2, TRAF6, TRIB1, TRIM10, TRIM11, TRIM13, TRIM14, TRIM15, TRIM21, TRIM22, TRIM26, TRIM28, TRIM32, TRIM35, TRIM38, TRIM41, TRIM59, TRIM6, TRIM68, TRIM8, TSG101, TUSC2, TYRO3, UMOD, UPF1, UVRAG, VAMP8, VAPA, VIM, VPS18, VPS37B, VPS4B, WDR83, WNT5A, XBP1, XPR1, YTHDC2, ZBED1, ZC3H12A, ZDHHC1, ZFP36, ZNF502, ZNF639
